Paper: PMC6511153
Source: Rummagene, which extracts columns of genes from supplementary tables. Genes are given as human symbols even where the study used another organism, and not in the table's order.

Column: 13195_2019_498_MOESM1_ESM.docx-0-Abbreviation
Caption: mice. To this end, APP23 mice received 8 intravenous administrations (over the course of **1**)  Figure S1. Effect of rHDL-rApoJ or free rApoJ treatment in the levels of mouse ApoJ in brain homogenates and plasma from treated mice, determined by ELISA. Data are expressed as the mean ± SEM. N = 3–4/group. Figure S2. Effect of rHDL-rApoJ or free rApoJ treatment in the expression of full-length APP protein and the processing of APP through α-, β-, and γ secretases. a) Representative Western blots showing the relative amount of full-length APP, sAPPα, sAPPβ, and CTF-APP. Relative quantification of b) full-length APP, c) sAPPα, d) sAPPβ, and e) CTF-APP levels after treatments. Data are expressed as the mean ± SEM. N = 6/group. Table S1. List of abbreviation of tested inflammatory molecules by multiplexed ELISA. (DOCX 302 kb)
Genes (11): CCL2, CXCL10, CXCL9, IL10, IL13, IL17A, IL2, IL4, IL5, IL6, VEGFA

Column: 13195_2019_Article_498.nxml--Inflammatory_markers
Caption: free ApoJ-treated mice (p < 0.05), whereas the expression of the resident microglial marker Iba-**1**  Effect of rHDL-rApoJ nanodiscs or free rApoJ on brain inflammatory status, analyzed by multiplexed ELISA. Data are expressed as the mean ± SEM. N = 5–7/group. *p < 0.05 and **p < 0.01 refer to statistical differences vs. the saline-treated group determined by one-way ANOVA test (plus multiple comparison test). The false discovery rate (FDR) correction was used to control for multiple testing in the multiplexed analysis of brain inflammatory statusFGF-basicIL-1βIL2IL5IL6IL13IL17IFN-γIP10KCMIGTNF-αVEGFMCP-1
Genes (9): CALCA, CCL2, CXCL9, IL13, IL17A, IL2, IL5, IL6, VEGFA
